Paper: PMC3533126
Gene lists read by software from the paper's tables and supplementary files (Rummagene). Names were converted to human gene symbols, whatever the organism studied; row order is not kept.

Column: v1.xml-Table_1-Defective_Gene
Genes (7): ERCC1, XRCC5, XRCC3, XRCC2, ERCC5, ERCC4, ERCC3
